Source: Rummagene, which extracts columns of genes from supplementary tables. Genes are given as human symbols even where the study used another organism, and not in the table's order.

Genes (7): CLEC2D DAB1 LACRT MAB21L4 PPFIA4 VTCN1 ZNF696
Column: fendo-12-690648.nxml--Gene_Name
Caption: previous reports have shown that these two CpG sites are associated with sex ( **Table 4**)  Outputs from mQTL database and EWAS Atlas for identified 12 CpGsDAB1VTCN1PPFIA4LINC01173C2orf54–ZNF696CLEC2DLACRT0

Paper: PMC8276691
